Paper: PMC4649336
Source: Rummagene, which extracts columns of genes from supplementary tables. Genes are given as human symbols even where the study used another organism, and not in the table's order.

Column: srep16691.nxml--Factors_MAP_A
Caption: Matrix metalloproteinase 3 (MMP-3) was released in the supernatant by both cell lines (**Table 1**)  Soluble factors detected by MAP A and B analyses after cultivation of FTC-133 and Nthy-ori 3-1 on the RPM for 7 days7 days 1 g (pg/ml)GM-CSFIFN-gammaIL-2IL-3IL-4IL-5IL-6IL-7IL-8IL-10IL-18MIP-1 alphaMIP-1 betaMCP-1TNF-alphaTNF-betaFactors MAP BBDNFEotaxin-1ICAM-1IL-1 alphaIL-1 betaIL-1raIL-12p40IL-12p70IL-15IL-17IL-23MMP-3SCFVEGF
Genes (20): IL4, BDNF, TNF, IL18, IL7, IL17A, KITLG, LTA, IL1RN, IL3, IL6, IFNG, MMP3, IL2, IL15, IL10, CCL2, ICAM1, VEGFA, IL5
